Paper: PMC7803752
Gene lists read by software from the paper's tables and supplementary files (Rummagene). Names were converted to human gene symbols, whatever the organism studied; row order is not kept.

Column: 41598_2020_Article_79685.nxml--Variables
Caption: LDH (p ≤ 0.0001) (Table 2). The levels of adenosine deaminase (ADA) in TPE (**4**)  The diagnostic accuracy of IL-6, IL-18, IL-27, CXCL8, CCL1, IP-10 and ADA in the differentiation of tuberculous from non-tuberculous effusions (Malignant, empyema and parapneumonic effusions)TPE and non-TPEIL-27IL-6IL-18CXCL8CCL1IP-10ADAADA.IL-27
Genes (7): ADA CCL1 CXCL10 CXCL8 IL18 IL27 IL6
